Paper: PMC10137072
Gene lists read by software from the paper's tables and supplementary files (Rummagene). Names were converted to human gene symbols, whatever the organism studied; row order is not kept.

Column: cimb-45-00223.nxml--Biological_Entity
Caption: S2, examples of the text fragments, which have been reviewed positively, are given in **Table 1**  Examples of text fragments belonging to the dictionary-defined category were validated during the manual reviewFTLDOCK8IL23RGLI2IDH2SRPK1SpexinGGA2NBS1prostatic acid phosphataseFIT2CCDC3alpha-N-acetylgalactosaminidaseNNMTDDHD2
Genes (11): GGA2, DDHD2, CCDC3, FTL, SRPK1, GLI2, NNMT, DOCK8, IDH2, NAGA, IL23R
